Paper: PMC5539879
Source: Rummagene, which extracts columns of genes from supplementary tables. Genes are given as human symbols even where the study used another organism, and not in the table's order.

Column: v1.xml-Table_1-Cell_type
Genes (7): KLF10, KLF11, KLF13, KLF15, KLF4, KLF5, KLF6
